Paper: PMC13615830
Gene lists read by software from the paper's tables and supplementary files (Rummagene). Names were converted to human gene symbols, whatever the organism studied; row order is not kept.

Column: v1.xml-Table_4-Biomarker
Genes (6): IL2, NAAA, IL4, IL6, IL10, IL5
